Gene lists read by software from the paper's tables and supplementary files (Rummagene). Names were converted to human gene symbols, whatever the organism studied; row order is not kept.

Genes (21): GPR87 EPB41L4A TSPYL5 TEX9 TBKBP1 C5 ERC2 KCNK2 RAPGEF5 MFAP3L ADM2 RNF152 IL20RA OASL NPR3 NMB SERPINA3 SCNN1A TFAP2A LOXL1 HS6ST3
Column: 41598_2018_36231_MOESM10_ESM.xlsx-Sheet1-nodes
Caption: Dataset 9

Genes (40): NOS3 MYCL C1orf226 KIF7 MACROD2 FGF18 P2RX7 ADAM22 COL4A6 ABCB4 MAP1A COL21A1 PALMD STEAP4 ABCB1 CCL5 EDN1 STK31 ITGB4 NOS1AP FAM117A FAXDC2 NEB PCLO CNGB3 TBX20 RUNDC3B PTHLH MAL LRRC37A3 RORC FBXO41 GUCY1A2 MAN1C1 INPP5J GPNMB SEMA3E PLA2R1 VWA5A RETREG1
Column: 41598_2018_36231_MOESM9_ESM.xlsx-Sheet1-Nodes
Caption: Dataset 8

Genes (20): PTHLH PCDH17 CYP24A1 NPAS3 ELAPOR2 IFI27 CALD1 HGF SEMA3D ZNF578 HFE FAM133A WFIKKN2 OR4A47 EFHD1 BRINP3 AK7 ABCB1 PDE3B NIBAN1
Column: 41598_2018_36231_MOESM6_ESM.xlsx-Sheet1-Top_ten_up-regulated_genes_in_MCF-RES_cells
Caption: Dataset 5

Genes (20): ABCB1 NRK CD180 RNF144A BCHE NGFR CALB1 DOCK8 CDH18 DAPK1 MUC15 LGALS12 PLCB4 SUSD5 NUP205 MSR1 ADAMTS1 TSPYL5 CXCR4 PRDM9
Column: 41598_2018_36231_MOESM6_ESM.xlsx-Sheet1-Top_ten_up-regulated_genes_in_MDA-RES_cells
Caption: Dataset 5

Genes (22): TBX20 FAXDC2 P2RX7 RORC MAP1A SEMA3E PCLO ITGB4 COL21A1 RUNDC3B PALMD GPNMB GUCY1A2 NEB STK31 CNGB3 NOS3 PTHLH ADAM22 C1orf226 ABCB4 CCL5
Column: 41598_2018_Article_36231.nxml--Node_links_to_ABCB1

Genes (123): ACVR1C PLA2R1 ABCB1 MEIS3 RETREG1 SAMD9 IL20RA MFAP3L NOX5 OASL ANKRD24 RUNDC3B EDN1 SEMA3E FAM117A PALMD FAM133A ADGRB2 MYCL PEG10 PARM1 STEAP4 PXDN NMB FGF18 PKIB KCNK2 RNF152 CSPG4 TBKBP1 MAL PCLO C1orf226 OTULINL CSGALNACT1 GNB4 STC2 AR NPR3 MAN1C1 GPNMB MACROD2 SLC1A1 NEB TFAP2A C5 CNGB3 GPR87 RORC NOS3 LRRC37A3 ABCB4 VWA5A FAXDC2 EPB41L4A PLEKHS1 PTHLH VAV1 CDK14 HS6ST3 TIMP3 LOXL1 CFAP300 PPFIA2 FCMR COL28A1 STK31 BNIP3 FHOD3 TEX9 PDE3B GPR68 GUCY1A2 POLR3G COL21A1 PRICKLE1 COL4A6 F8 ADAMTSL3 SLC2A10 MAP1A ITGB4 DNAH6 BNC1 SEMA3D RCN3 SCML2 TBX20 CCL5 DUSP5 NECAB1 PARP8 CHN2 RASD1 ATP1A3 SERPINA3 ST6GAL1 NOS1AP KIF7 SCNN1A GPR162 NAP1L3 CCDC136 MUC15 HMOX1 TSPYL5 INPP5J PDE5A GLIS3 P2RX7 ANO3 ROBO2 FBXO41 TENM3 GGT5 BCHE ERC2 RAPGEF5 SLC9A7 ADAM22 FBN1 ADM2 NCF2
Column: 41598_2018_36231_MOESM7_ESM.xlsx-Sheet1-symbol
Caption: Dataset 6

Paper: PMC6299474
